Paper: PMC12081665 (part 5 of 7)
Source: Rummagene, which extracts columns of genes from supplementary tables. Genes are given as human symbols even where the study used another organism, and not in the table's order.

Column: 44321_2025_221_MOESM5_ESM.xlsx-Up_PT_vs_GFP-Ensembl_Gene_ID
Genes (1824): AARD, ABCA10, ABCA13, ABCA5, ABCA9, ABCB1, ABCB5, ABCC1, ABCC11, ABCG2, ABHD18, ABHD4, ABHD6, ABRACL, ACADL, ACBD5, ACE2, ACOT12, ACSL1, ACSL6, ACTBL2, ACTL8, ACTN2, ACVR1C, ACYP2, ADAM2, ADAM7, ADCY10, ADGB, ADGRF4, ADGRG6, ADH5, ADK, ADORA1, ADPRM, AFAP1L1, AFG1L, AGO4, AGTR1, AGXT, AIF1L, AIFM2, AK4, AK5, AK6, AK9, AKAP19, AKR1A1, AKR1C1, AKR1C2, AKR1D1, ALAS1, ALDH1L1, ALDH3B2, ALOX12, ALOXE3, ALS2CL, ALX4, AMDHD2, AMHR2, AMIGO2, AMN1, AMPD3, AMZ1, ANGPT1, ANK2, ANKDD1A, ANKMY2, ANKRD1, ANKRD12, ANKRD33B, ANKRD36, ANKRD39, ANKS1B, ANTXR2, ANXA3, ANXA5, AP1M2, AP3S1, AP5Z1, APBB3, APEX1, APH1A, API5, APLN, APOBR, APOC1, APOE, APOL2, AQP5, AQP6, ARC, ARFGEF3, ARG1, ARHGAP40, ARHGDIB, ARHGEF28, ARID3C, ARL5C, ARL8A, ARL8B, ARLN, ARMC1, ARMC10, ARMCX3, ARMCX6, ARPC1A, ARPC1B, ARPC5, ARPC5L, ARRB1, ARRDC2, ARSD, ASAH1, ASB11, ASB6, ASIP, ATF1, ATG16L2, ATG3, ATG5, ATG9B, ATL1, ATOH1, ATOX1, ATP1A2, ATP1A3, ATP5MF-PTCD1, ATP5PF, ATP6V0B, ATP6V0D1, ATP6V0D2, ATP6V0E1, ATP6V1B2, ATP6V1C1, ATP6V1D, ATP6V1E1, ATP6V1F, ATP6V1G1, ATP6V1H, AUP1, AVPI1, AWAT1, B3GNT2, B4GALT4, BAAT, BACE2, BACH1, BAG1, BARX1, BCAR3, BCAS1, BCAS2, BCAS4, BCL2, BEGAIN, BEST3, BEST4, BEX1, BEX2, BEX4, BHLHE40, BHLHE41, BICDL1, BIK, BIRC7, BLK, BLOC1S3, BLOC1S6, BLVRA, BLVRB, BMP4, BNC2, BNIP1, BRI3, BTBD10, BTBD19, BTK, C11orf96, C15orf61, C15orf62, C16orf54, C16orf96, C1D, C1QL2, C1orf54, C3, C3orf70, C4A, C4orf36, C4orf46, C4orf54, C5orf47, C7orf57, C8orf88, CA13, CACNA1B, CACNA1E, CALCB, CALCR, CALD1, CALR, CAMK1D, CAMK1G, CAMK2B, CAMKK1, CAMLG, CAMSAP2, CAPZA2, CARD14, CARD19, CARMIL3, CARNMT1, CAST, CAVIN4, CBFA2T3, CBX3, CCDC148, CCDC160, CCDC171, CCDC24, CCDC78, CCDC93, CCN1, CCN3, CCNA1, CCR10, CCSER1, CD109, CD163L1, CD200R1, CD22, CD274, CD300C, CD300LB, CD300LG, CD47, CD5, CD55, CD59, CD5L, CD63, CD70, CD83, CD8A, CD9, CDA, CDCA2, CDH1, CDH7, CDHR1, CDIP1, CDK15, CDK4, CDKL1, CDKL2, CDKN1A, CDO1, CEBPB, CELF2, CELF4, CENPN, CENPP, CENPW, CEP15, CEP72, CERS1, CETP, CFAP20, CFAP251, CFAP54, CFAP61, CFAP97, CFD, CFL2, CGB8, CH25H, CHAT, CHCHD1, CHCHD5, CHI3L2, CHIC2, CHKA, CHMP2B, CHN2, CHODL, CHORDC1, CHRM4, CHRNB4, CHST9, CIAO2A, CIART, CIMAP3, CIPC, CISD2, CKM, CLCN7, CLDN1, CLDN14, CLEC17A, CLIC5, CLIP4, CLMP, CLN5, CLN6, CLPSL2, CLSTN2, CMC2, CMIP, CMSS1, CMTM8, CMTR2, CNKSR2, CNN1, CNR1, CNTFR, CNTN3, CNTNAP1, COA3, COA7, COL16A1, COL17A1, COL19A1, COL20A1, COL25A1, COL28A1, COL5A3, COL6A5, COL9A1, COLEC11, COLEC12, COMMD3, COMMD5, COMMD8, COMMD9, COMTD1, COPRS, COPS7A, COQ10B, CORO1C, COX14, COX6C, COX7A2L, COXFA4L3, CPEB1, CPEB4, CPLX1, CPN2, CPNE8, CPNE9, CPPED1, CPQ, CPSF4, CPT1A, CPVL, CR1L, CR2, CRACD, CRB2, CREBL2, CREBRF, CREM, CRIPT, CRISPLD1, CRPPA, CRY1, CRYBB3, CRYGD, CRYL1, CRYM, CSDC2, CSF1, CSF1R, CSF3, CSRNP1, CSTB, CT55, CTH, CTNNA2, CTNS, CTSA, CTSD, CTSF, CTSL, CTSV, CUL4A, CUTA, CXCL2, CXCL3, CYB5R1, CYB5R2, CYP19A1, CYP1A1, CYP20A1, CYSTM1, CYTH4, DAB1, DAB2, DACT1, DAD1, DAW1, DBF4, DBP, DCAF4L1, DCDC2, DCHS2, DCK, DDIT3, DDN, DDO, DDT, DECR2, DEF8, DENND1B, DENND2D, DENND5B, DERA, DGKI, DHDDS, DHRS9, DIMT1, DIO2, DIPK2B, DIRAS2, DLGAP1, DLL1, DLL3, DMAC1, DMRTA1, DNAAF2, DNAH6, DNAH7, DNAJB4, DNAJB9, DNAJC8, DNASE2, DOCK2, DOCK7, DOK5, DONSON, DPEP3, DPP4, DPYS, DR1, DRAXIN, DRC8, DTNBP1, DTX3L, DUS3L, DUSP1, DUSP11, DUSP15, DUSP3, DUSP9, DVL2, DXO, DYM, DYNC1I1, DYSF, EBLN1, EBP, ECHDC1, ECI1, ECM1, EDARADD, EEF1A2, EEIG1, EFCAB10, EFCAB8, EFCC1, EFNA3, EGR1, EGR2, EID3, EIF3CL, EIF5A2, ELF1, ELMO1, ELN, ELOC, ELOVL4, ELOVL7, ELSPBP1, EMC7, EMP3, ENDOD1, ENO2, ENOPH1, ENPP5, ENTHD1, ENTREP1, EPAS1, EPCAM, EPHA5, EPHA6, EPHX4, EPM2A, EPOR, EPS8, ERBB4, ERFE, ERICH5, ERP29, ERVV-1, ERVV-2, ESD, ESR2, ETV4, ETV5, ETV7, EVA1A, EVA1C, EXPH5, EZR, FABP3, FABP5, FADS1, FAHD1, FAM124A, FAM131C, FAM13C, FAM174A, FAM174B, FAM174C, FAM194C, FAM221A, FAM222A, FAM241B, FAM81A, FAM8A1, FAS, FASTKD1, FAT2, FBLN2, FBXL5, FBXO10, FBXO25, FBXO27, FBXO31, FBXO32, FCGRT, FCMR, FCRLB, FDX1, FEM1B, FEZF1, FGF12, FGF14, FGF8, FGG, FGGY, FGL2, FHIP1A, FICD, FIGN, FITM2, FJX1, FKBP5, FKBP6, FKBP7, FLCN, FLRT1, FLT1, FLYWCH1, FMN1, FMO1, FMO2, FMO4, FNIP2, FOS, FOSL1, FOSL2, FOXB2, FRG1, FRK, FRMD1, FRRS1, FRY, FSCN2, FSD2, FST, FSTL3, FSTL4, FTH1, FTL, FUNDC1, FUNDC2, FUOM, G0S2, GABARAPL1, GABARAPL2, GABRA2, GAD1, GADD45A, GADD45B, GADD45G, GALNT14, GALNT18, GALNT5, GALR2, GATA1, GATA2, GBA1, GBE1, GBP6, GCH1, GCHFR, GCLC, GCNT2, GCNT3, GCNT4, GDAP1L1, GDF9, GDNF, GET3, GET4, GFPT1, GGA2, GGACT, GGT1, GIPC1, GIPR, GLA, GLB1, GLB1L2, GLB1L3, GLIPR2, GLMP, GLRX, GLRX2, GLRX3, GLUD2, GLYCTK, GM2A, GMDS, GMEB2, GMFB, GNA13, GNB5, GNG10, GNG11, GNG8, GNPDA1, GNS, GOLGA7B, GOLM1, GPAT3, GPD2, GPER1, GPM6A, GPNMB, GPR12, GPR137B, GPR146, GPR150, GPR157, GPR85, GPRASP3, GPRC5A, GPRC5C, GRIA2, GRIA4, GRID1, GRIN1, GRIN2B, GRINA, GRK4, GRM8, GRN, GSR, GSX1, GSX2, GTF2A2, GTF2H1, GUCY1A2, GUF1, GYG1, GYPC, H2AZ1, H2BC13, H3C4, HADHB, HAGHL, HARBI1, HAT1, HBA2, HBE1, HBEGF, HCST, HDHD3, HECW1, HELT, HERC5, HERC6, HERPUD1, HES4, HEXA, HEXB, HEY2, HHAT, HIF3A, HIP1R, HK2, HLA-DQA1, HLA-E, HLF, HMGN4, HMOX1, HMOX2, HMX1, HNF4A, HNF4G, HNRNPF, HOMER2, HOMER3, HOOK1, HPCA, HPGD, HPS1, HRK, HS1BP3, HS2ST1, HS3ST3A1, HSCB, HSD11B2, HSD17B11, HSD17B14, HSPB8, HSPBAP1, HTATIP2, HTR7, HTRA2, HUS1B, HYDIN, ICA1L, ICAM1, ICOSLG, IER3, IFI16, IFI27L2, IFI35, IFIT3, IFITM10, IFRD1, IGDCC3, IGF2R, IGFBP3, IGFL4, IGFN1, IKZF1, IL10RA, IL16, IL17D, IL1R1, IL2RB, IL3RA, IL6R, ILDR2, IMMP2L, INKA2, INPP1, INPP4B, INPP5K, INSC, INSIG1, IP6K3, IRS2, IRX6, ISCA1, ISG15, ISG20, ISLR2, ISM2, ITGA6, ITGAX, ITGBL1, ITSN2, JAG2, JMJD6, JPH1, JSRP1, JUNB, KCNAB1, KCND3, KCNG2, KCNG3, KCNG4, KCNIP1, KCNJ3, KCNJ4, KCNK9, KCNN3, KCNQ4, KCNS3, KCNV1, KCTD9, KDM4C, KDM6B, KDR, KEL, KIAA1671, KIF19, KIF1A, KIF21A, KIF26B, KIF9, KIFC3, KISS1R, KLC3, KLF10, KLF11, KLF15, KLF4, KLF6, KLHL1, KLHL21, KLHL24, KLHL32, KLRG2, KPNA3, KREMEN2, KRT10, KRT17, KRT34, KRT75, KRTAP19-1, KRTAP21-2, KY, L3MBTL4, LACC1, LACTB2, LAGE3, LAMA2, LAMB3, LAMC2, LAMP1, LAMTOR3, LAMTOR5, LAPTM4B, LARGE1, LASP1, LAT, LATS2, LBX2, LCE1A, LCORL, LCP1, LDAF1, LEKR1, LGALS3, LGALSL, LGI3, LHX8, LIMCH1, LIMS2, LINS1, LIPG, LIX1, LMBRD1, LMNTD1, LMX1B, LONP1, LPIN2, LRFN4, LRMDA, LRRC1, LRRC27, LRRC32, LRRC36, LRRC4, LRRC42, LRRC8D, LRRC9, LRRTM3, LRRTM4, LSM10, LSS, LUM, LUZP2, LUZP4, LXN, LY96, LYSET, LZTS2, M6PR, MACROD1, MACROD2, MAFB, MAFF, MAFG, MAFK, MAGEA11, MAGEA2B, MAGEB2, MAGEB6, MAL2, MALRD1, MAN1A1, MANEAL, MAOB, MAP3K2, MAP3K8, MAP7, MAPK10, MAPK3, MAPK6, MAPKAPK3, MARCHF9, MARVELD1, MAST2, MAT1A, MATN4, MAX, MBLAC1, MCCC1, MCF2, MCHR2, MCIDAS, MCOLN1, MCOLN3, ME3, MED30, MEMO1, MET, METTL21C, METTL5, MFF, MFGE8, MFSD1, MFSD11, MFSD8, MGAM, MGAM2, MGLL, MGST1, MGST3, MICA, MICB, MID1IP1, MIF, MLF1, MLX, MMADHC, MMP24, MNDA, MNT, MOB3B, MORN4, MOSPD1, MPHOSPH6, MRAP2, MRAS, MREG, MRGBP, MRM3, MRO, MROH2A, MRPL27, MRPL34, MRPL35, MRPL39, MRPL50, MRPS10, MRPS18A, MRPS18C, MRPS30, MSANTD3, MSH4, MT1X, MTFP1, MTFR1, MTFR2, MTHFR, MTHFS, MTMR8, MTRF1, MXI1, MYADML2, MYBPC1, MYCT1, MYDGF, MYO16, MYOF, MYOM3, MYRFL, N4BP3, NAALADL2, NAGK, NAGLU, NAGPA, NAMPT, NAPA, NAPEPLD, NAV1, NAV3, NCALD, NCCRP1, NCF2, NCOA7, NCR3LG1, NCS1, NDRG1, NDUFAB1, NDUFAF4, NDUFAF5, NEBL, NEDD4L, NEU1, NEURL1, NEUROG2, NFKBIE, NGF, NIM1K, NIPAL4, NKX1-2, NLRC5, NMD3, NMRK2, NOAZFP, NOCT, NOD2, NOP10, NPC1, NPC2, NPHS1, NPIPB15, NPL, NPM1, NPPC, NPTN, NPY1R, NR1D1, NR1D2, NR1H4, NR3C2, NR4A1, NR4A3, NRAS, NREP, NRL, NRP2, NRROS, NSG2, NSMAF, NSMCE2, NT5DC4, NTMT1, NTRK2, NUDT14, NUP42, NUPR1, NUSAP1, NWD2, NXPH1, NXT1, NXT2, OLIG2, ONECUT1, ONECUT3, OPTN, ORC6, ORM2, OSBP2, OSBPL10, OSGEP, OSGIN1, OSGIN2, OSTF1, OSTM1, OTOP3, OXGR1, P3H2, PAFAH1B3, PALM2AKAP2, PAPPA2, PARD6B, PARP10, PBK, PCBP1, PCDH1, PCDHB13, PCDHGA1, PCDHGA12, PCDHGA6, PCED1B, PCGF1, PCLO, PCMT1, PCOLCE2, PCSK9, PCYT1A, PDE1A, PDE4DIP, PDGFRB, PDP2, PDXDC1, PEBP1, PECR, PELI3, PELO, PEPD, PER3, PERM1, PERP, PEX3, PFDN2, PFKFB2, PFKP, PGAP4, PGAP6, PGCKA1, PGM1, PGM5, PGRMC1, PHF11, PHF24, PHOSPHO1, PHYHIPL, PID1, PIGH, PIK3AP1, PIK3CD, PIM3, PINK1, PIP4K2C, PIP4P1, PIP4P2, PIP5K1B, PIP5KL1, PITX1, PIWIL2, PKHD1L1, PKIB, PKP2, PLA2G12A, PLA2G15, PLA2G4A, PLA2G4C, PLA2G7, PLAAT1, PLAAT3, PLAU, PLCD1, PLCG2, PLCL2, PLD1, PLD5, PLD6, PLEKHF2, PLEKHM1, PLEKHN1, PLIN2, PLP1, PLSCR1, PLXDC1, PMEL, PNLIPRP3, PNMA6A, PNP, PNPLA8, POF1B, POLR3G, POMC, POMP, POP4, POPDC2, POPDC3, POR, POU4F2, POU6F2, PPARGC1A, PPEF1, PPFIA3, PPFIBP2, PPIC, PPIH, PPIL3, PPM1A, PPM1H, PPP1R15A, PPP1R27, PPP1R3B, PPP2R3C, PPP3CC, PPY, PRCC, PRDM11, PRDM4, PRDM8, PRDM9, PRELP, PREX2, PRICKLE2, PRICKLE3, PRKD2, PRKG2, PRLR, PRMT3, PRODH, PROK1, PROK2, PROSER2, PRR15, PRR19, PRR5L, PRR7, PRRT4, PRSS35, PRUNE2, PRXL2A, PRXL2C, PSAP, PSCA, PSG4, PSG5, PSMC2, PSMG1, PTDSS1, PTGES, PTGS2, PTH2R, PTHLH, PTP4A1, PTP4A3, PTPRB, PTPRR, PTTG1IP, PTX4, PVALB, PWWP2B, PXDC1, PXDNL, QDPR, QPCT, RAB11FIP4, RAB18, RAB1A, RAB29, RAB2B, RAB32, RAB36, RAB3A, RAB3IL1, RAB40C, RAB7A, RAB9A, RAB9B, RABGAP1L, RAD51B, RAD9A, RADX, RAET1E, RAMAC, RANBP3L, RAPSN, RASAL1, RASD2, RASGEF1B, RASGRF2, RASGRP1, RASGRP3, RASL10A, RBM11, RBM47, RBPMS, RDH12, RDH8, RELT, RENBP, RERG, RETREG2, REXO2, RFC3, RFESD, RFK, RGCC, RGS16, RGS4, RGS6, RGS7, RGS9BP, RHAG, RHBDL2, RHEB, RHEBL1, RHOH, RHOQ, RILP, RIMKLB, RIMS2, RIOK3, RIPK2, RIPK4, RIPPLY2, RIT1, RITA1, RLN1, RLN2, RNASEK, RNF113A, RNF114, RNF125, RNF14, RNF149, RNF152, RNF180, RNF19B, RNF223, RNF43, RNLS, ROPN1B, RORA, RORB, RPA4, RPL22L1, RPL26L1, RPP25, RPP30, RPRM, RPS6KA4, RRAGB, RRAGC, RRAGD, RRH, RSPH1, RTL9, RTN4R, RTN4RL1, RTN4RL2, RUFY4, RUNDC3B, RWDD4, RYR1, S100A13, S100A2, S100A3, S1PR2, S1PR4, SACK1G, SAMD12, SAMD9, SAMD9L, SAP30, SASH1, SAT1, SAT2, SAYSD1, SBK3, SCARB1, SCG3, SCGB1D2, SCIN, SCN1B, SCN3B, SCP2, SCPEP1, SCRT2, SDHB, SDHC, SDS, SEC11C, SEC14L5, SEC61G, SEL1L3, SEMA3D, SEMA3E, SEMA7A, SEPHS2, SEPTIN3, SEPTIN9, SERAC1, SERINC2, SERPINB8, SERPIND1, SERTAD1, SERTAD2, SERTM1, SETD9, SETDB2, SEZ6, SFR1, SFTPC, SFXN3, SFXN4, SGCA, SGTB, SH2B2, SH2D2A, SH2D3C, SH2D5, SH3GL2, SH3RF2, SH3TC2, SHC3, SHH, SHISA3, SHISA5, SHLD3, SHROOM2, SIAH2, SIDT1, SIRAL1, SIRPA, SIRT2, SIRT4, SIX3, SLAMF7, SLC12A7, SLC12A8, SLC15A1, SLC15A4, SLC16A1, SLC16A6, SLC16A7, SLC17A5, SLC17A7, SLC19A2, SLC19A3, SLC20A1, SLC22A1, SLC22A4, SLC23A2, SLC25A13, SLC25A16, SLC25A18, SLC25A19, SLC25A25, SLC25A26, SLC25A30, SLC25A32, SLC25A33, SLC25A40, SLC25A48, SLC25A51, SLC26A11, SLC27A6, SLC29A1, SLC2A3, SLC30A4, SLC30A8, SLC33A1, SLC35A3, SLC35B2, SLC35F3, SLC35F6, SLC36A1, SLC37A4, SLC38A1, SLC38A6, SLC38A7, SLC39A1, SLC3A2, SLC41A2, SLC43A1, SLC45A2, SLC46A3, SLC49A4, SLC4A4, SLC5A10, SLC5A5, SLC61A1, SLC66A1, SLC68A1, SLC6A15, SLC7A11, SLC7A5, SLC7A7, SLC8A2, SLC9A2, SLC9A9, SLC9B1, SLC9B2, SLCO4A1, SLCO4C1, SLCO5A1, SLFN5, SLIT1, SLITRK5, SLK, SMAP1, SMCO3, SMCO4, SMIM1, SMIM10, SMIM12, SMIM24, SMIM29, SMIM30, SMOC1, SMPD1, SMPDL3A, SMPDL3B, SNAP91, SNAPC1, SNCA, SNCAIP, SNCB, SNN, SNRPF, SNRPG, SNTA1, SNTB1, SNTG2, SNX10, SNX16, SNX2, SNX3, SNX30, SNX8, SOAT1, SOX6, SP100, SP110, SP140, SPACA3, SPAG1, SPART, SPATA12, SPG21, SPHK1, SPHKAP, SPINK1, SPNS1, SPNS2, SPOCK1, SPP1, SPPL3, SPRED2, SPRING1, SPRY4, SPRYD7, SPSB3, SPTBN1, SPTBN4, SQOR, SRMS, SRPX, SRRD, SS18L1, SS18L2, SSPN, SSR3, SSTR1, ST3GAL1, ST3GAL4, ST7, ST8SIA1, ST8SIA4, STAB2, STARD10, STAT4, STC2, STEAP1, STK17B, STK26, STMN1, STOM, STX11, STX3, STX7, STX8, SUB1, SULT1C2, SULT2A1, SULT2B1, SUN3, SUPT7L, SURF2, SUSD2, SUV39H1, SVEP1, SYNDIG1L, SYNJ2, SYT14, SYT9, SYTL2, SYTL3, TAC1, TACC1, TAF4B, TAF7L, TAFA2, TBCA, TBX2, TBX4, TCEAL1, TCEAL4, TCEAL7, TCEAL8, TCEAL9, TCERG1L, TCHH, TCIRG1, TDRD12, TEAD3, TEAD4, TEC, TENM2, TENM4, TENT5B, TERB1, TEX10, TEX15, TEX2, TFE3, TFPI2, TGFB2, TGFBI, TGIF1, THAP5, THAP7, THBS2, THEM6, THRA, THUMPD2, TIMM8A, TINAGL1, TIPRL, TJP2, TJP3, TLCD3A, TLL1, TM4SF19, TMC2, TMC6, TMC7, TMCC3, TMEFF1, TMEFF2, TMEM100, TMEM116, TMEM117, TMEM126A, TMEM126B, TMEM132E, TMEM144, TMEM150A, TMEM151A, TMEM170B, TMEM178A, TMEM219, TMEM232, TMEM255B, TMEM260, TMEM267, TMEM268, TMEM33, TMEM38B, TMEM54, TMEM70, TMEM86A, TMEM88, TMEM97, TMIE, TMPRSS2, TNFAIP2, TNFAIP3, TNFAIP8, TNFRSF12A, TNFRSF14, TNFSF9, TNS3, TOLLIP, TOM1, TOR1AIP1, TOR3A, TOX2, TP53INP2, TPK1, TPP1, TPRKB, TPRX2, TRAF3IP2, TRAF4, TRAF5, TRAPPC2B, TRAPPC2L, TRDN, TRHDE, TRIB3, TRIM21, TRIM47, TRIM54, TRIM63, TRIM7, TRIP4, TRIP6, TRMT10A, TRPA1, TRPM1, TRPM7, TRPV2, TRUB2, TSBP1, TSC22D4, TSNARE1, TSPAN12, TSPAN19, TTC1, TTC39A, TTC39C, TUBB2A, TULP1, TULP4, TVP23A, TWIST1, TXLNB, TXN, TXNDC5, TXNL1, TXNRD1, UAP1L1, UBE2B, UBE2N, UBE2QL1, UCK1, UFM1, UGP2, UGT2B7, UGT3A2, ULBP2, ULK4, UMODL1, UNC13D, UPK1A, UPP1, UQCC5, UROD, USF2, USP18, USP2, USP51, UTF1, VAC14, VAMP8, VAPA, VASN, VAT1, VAX1, VEGFB, VGF, VGLL2, VGLL3, VIPR2, VMA12, VNN2, VPS11, VPS18, VPS26A, VPS26C, VPS29, VPS35, VPS37A, VPS41, VPS50, VPS53, VSIG10L, VWA2, VWA5A, WASHC2A, WASHC2C, WBP2, WDR19, WDR72, WDR81, WDSUB1, WDTC1, WFIKKN1, WFIKKN2, WHR1, WIPF3, WIPI1, WNT11, WNT7A, WNT7B, WSB2, WTAP, XIRP1, XKRX, YPEL5, ZBTB20, ZC3H11D, ZCCHC10, ZCCHC8, ZDHHC11B, ZDHHC15, ZFAND2A, ZFAND5, ZFAND6, ZFP1, ZFP28, ZFP36L2, ZFP41, ZFYVE1, ZFYVE26, ZIC5, ZMAT3, ZMAT5, ZMYND15, ZNF114, ZNF124, ZNF165, ZNF208, ZNF222, ZNF257, ZNF263, ZNF296, ZNF320, ZNF382, ZNF438, ZNF470, ZNF479, ZNF486, ZNF525, ZNF528, ZNF529, ZNF565, ZNF57, ZNF695, ZNF706, ZNF799, ZNF823, ZNF852, ZNF880

Column: 44321_2025_221_MOESM5_ESM.xlsx-Up_PT_vs_GFP-Gene_name
Genes (1834): AARD, ABCA10, ABCA13, ABCA5, ABCA9, ABCB1, ABCB5, ABCC1, ABCC11, ABCG2, ABHD18, ABHD4, ABHD6, ABRACL, ACADL, ACBD5, ACE2, ACOT12, ACSL1, ACSL6, ACTBL2, ACTL8, ACTN2, ACVR1C, ACYP2, ADAM2, ADAM7, ADCY10, ADGB, ADGRF4, ADGRG6, ADH5, ADK, ADORA1, ADPRM, AFAP1L1, AFG1L, AGO4, AGTR1, AGXT, AIF1L, AIFM2, AK4, AK5, AK9, AKAP19, AKR1A1, AKR1C1, AKR1C2, AKR1D1, ALAS1, ALDH1L1, ALDH3B2, ALOX12, ALOXE3, ALS2CL, ALX4, AMDHD2, AMHR2, AMIGO2, AMN1, AMPD3, AMZ1, ANGPT1, ANK2, ANKDD1A, ANKMY2, ANKRD1, ANKRD12, ANKRD33B, ANKRD36, ANKRD39, ANKS1B, ANTXR2, ANXA3, ANXA5, AP1M2, AP3S1, AP5Z1, APBB3, APEX1, APH1A, API5, APLN, APOBR, APOC1, APOE, APOL2, AQP5, AQP6, ARC, ARFGEF3, ARG1, ARHGAP40, ARHGDIB, ARHGEF28, ARID3C, ARL5C, ARL8A, ARL8B, ARLN, ARMC1, ARMC10, ARMCX3, ARMCX6, ARPC1A, ARPC1B, ARPC5, ARPC5L, ARRB1, ARRDC2, ARSD, ASAH1, ASB11, ASB6, ASIP, ATF1, ATG16L2, ATG3, ATG5, ATG9B, ATL1, ATOH1, ATOX1, ATP1A2, ATP1A3, ATP5MF-PTCD1, ATP5PF, ATP6V0B, ATP6V0D1, ATP6V0D2, ATP6V0E1, ATP6V1B2, ATP6V1C1, ATP6V1D, ATP6V1E1, ATP6V1F, ATP6V1G1, ATP6V1H, AUP1, AVPI1, AWAT1, B3GNT2, B4GALT4, BAAT, BACE2, BACH1, BAG1, BARX1, BCAR3, BCAS1, BCAS2, BCAS4, BCL2, BEGAIN, BEST3, BEST4, BEX1, BEX2, BEX4, BHLHE40, BHLHE41, BICDL1, BIK, BIRC7, BLK, BLOC1S3, BLOC1S6, BLVRA, BLVRB, BMP4, BNC2, BNIP1, BRI3, BTBD10, BTBD19, BTK, C11orf96, C15orf61, C15orf62, C16orf54, C16orf96, C1D, C1QL2, C1orf54, C3, C3orf70, C4A, C4orf36, C4orf46, C5orf47, C7orf57, C8orf88, CA13, CACNA1B, CACNA1E, CALCB, CALCR, CALD1, CALR, CAMK1D, CAMK1G, CAMK2B, CAMKK1, CAMLG, CAMSAP2, CAPZA2, CARD14, CARD19, CARMIL3, CARNMT1, CAST, CAVIN4, CBFA2T3, CBX3, CCDC148, CCDC160, CCDC171, CCDC24, CCDC78, CCDC93, CCN1, CCNA1, CCR10, CCSER1, CD109, CD163L1, CD200R1, CD22, CD274, CD300C, CD300LB, CD300LG, CD47, CD5, CD55, CD59, CD5L, CD63, CD70, CD83, CD8A, CD9, CDA, CDCA2, CDH1, CDH7, CDHR1, CDIP1, CDK15, CDK4, CDKL1, CDKL2, CDKN1A, CDO1, CEBPB, CELF2, CELF4, CENPN, CENPP, CENPW, CEP15, CEP72, CERS1, CETP, CFAP20, CFAP251, CFAP54, CFAP61, CFAP97, CFD, CFL2, CGB8, CH25H, CHAT, CHCHD1, CHCHD5, CHI3L2, CHIC2, CHKA, CHMP2B, CHN2, CHODL, CHORDC1, CHRM4, CHRNB4, CHST9, CIAO2A, CIART, CIMAP3, CIPC, CISD2, CISD3, CKM, CLCN7, CLDN1, CLDN14, CLEC17A, CLIC5, CLIP4, CLMP, CLN5, CLN6, CLPSL2, CLSTN2, CMC2, CMIP, CMSS1, CMTM8, CMTR2, CNKSR2, CNN1, CNR1, CNTFR, CNTN3, CNTNAP1, COA3, COA7, COL16A1, COL17A1, COL19A1, COL20A1, COL25A1, COL28A1, COL5A3, COL6A5, COL9A1, COLEC11, COLEC12, COMMD3, COMMD5, COMMD8, COMMD9, COMTD1, COPRS, COPS7A, COQ10B, CORO1C, COX14, COX6C, COX7A2L, COXFA4L3, CPEB1, CPEB4, CPLX1, CPN2, CPNE8, CPNE9, CPPED1, CPQ, CPSF4, CPT1A, CPVL, CR1L, CR2, CRACD, CRB2, CREBL2, CREBRF, CREM, CRIPT, CRISPLD1, CRPPA, CRY1, CRYBB3, CRYGD, CRYL1, CRYM, CSDC2, CSF1, CSF1R, CSF3, CSRNP1, CSTB, CT45A5, CT45A6, CT55, CTH, CTNNA2, CTNS, CTSA, CTSD, CTSF, CTSL, CTSV, CUL4A, CUTA, CXCL2, CXCL3, CYB5R1, CYB5R2, CYP19A1, CYP1A1, CYP20A1, CYSTM1, CYTH4, DAB1, DAB2, DACT1, DAD1, DAW1, DBF4, DBP, DCAF4L1, DCDC2, DCHS2, DCK, DDIT3, DDN, DDO, DDT, DECR2, DEF8, DENND1B, DENND2D, DENND5B, DERA, DGKI, DHDDS, DHRS9, DIMT1, DIO2, DIPK2B, DIRAS2, DLGAP1, DLL1, DLL3, DMAC1, DMRTA1, DNAAF2, DNAH6, DNAH7, DNAJB4, DNAJB9, DNAJC8, DNASE2, DOCK2, DOCK7, DOK5, DONSON, DPEP3, DPP4, DPYS, DR1, DRAXIN, DRC8, DTNBP1, DTX3L, DUS3L, DUSP1, DUSP11, DUSP15, DUSP3, DUSP9, DVL2, DXO, DYM, DYNC1I1, DYSF, EBLN1, EBP, ECHDC1, ECI1, ECM1, EDARADD, EEF1A2, EEIG1, EFCAB10, EFCAB8, EFCC1, EFNA3, EGR1, EGR2, EID3, EIF3CL, EIF5A2, ELF1, ELMO1, ELN, ELOC, ELOVL4, ELOVL7, ELSPBP1, EMC7, EMP3, ENDOD1, ENO2, ENOPH1, ENPP5, ENTHD1, ENTREP1, EPAS1, EPCAM, EPHA5, EPHA6, EPHX4, EPM2A, EPOR, EPS8, ERBB4, ERFE, ERICH5, ERP29, ERVV-1, ERVV-2, ESD, ESR2, ETV4, ETV5, ETV7, EVA1A, EVA1C, EXPH5, EZR, FABP3, FABP5, FADS1, FAHD1, FAM124A, FAM131C, FAM13C, FAM174A, FAM174B, FAM174C, FAM194C, FAM221A, FAM222A, FAM241B, FAM81A, FAM8A1, FAS, FASTKD1, FAT2, FBLN2, FBXL5, FBXO10, FBXO25, FBXO27, FBXO31, FBXO32, FCGRT, FCMR, FCRLB, FDX1, FEM1B, FEZF1, FGF12, FGF14, FGF8, FGG, FGGY, FGL2, FHIP1A, FICD, FIGN, FITM2, FJX1, FKBP5, FKBP6, FKBP7, FLCN, FLRT1, FLT1, FLYWCH1, FMN1, FMO1, FMO2, FMO4, FNIP2, FOS, FOSL1, FOSL2, FOXB2, FRG1, FRK, FRMD1, FRRS1, FRY, FSCN2, FSD2, FST, FSTL3, FSTL4, FTH1, FTL, FUNDC1, FUNDC2, FUOM, G0S2, GABARAPL1, GABARAPL2, GABRA2, GAD1, GADD45A, GADD45B, GADD45G, GALNT14, GALNT18, GALNT5, GALR2, GATA1, GATA2, GBA1, GBE1, GBP6, GCH1, GCHFR, GCLC, GCNT2, GCNT3, GCNT4, GDAP1L1, GDF9, GDNF, GET3, GET4, GFPT1, GGA2, GGACT, GGT1, GIPC1, GIPR, GLA, GLB1, GLB1L2, GLB1L3, GLIPR2, GLMP, GLRX, GLRX2, GLRX3, GLUD2, GLYCTK, GM2A, GMDS, GMEB2, GMFB, GNA13, GNB5, GNG10, GNG11, GNG8, GNPDA1, GNS, GOLGA7B, GOLM1, GPD2, GPER1, GPIHBP1, GPM6A, GPNMB, GPR12, GPR137B, GPR146, GPR150, GPR157, GPR85, GPRASP3, GPRC5A, GPRC5C, GRIA2, GRIA4, GRID1, GRIN1, GRIN2B, GRINA, GRK4, GRM8, GRN, GSR, GSX1, GSX2, GTF2A2, GTF2H1, GUCY1A2, GUF1, GYG1, GYPC, H2AZ1, H2BC13, H3C10, H3C4, HADHB, HAGHL, HARBI1, HAT1, HBA2, HBE1, HBEGF, HCST, HDHD3, HECW1, HELT, HERC5, HERC6, HERPUD1, HES4, HEXA, HEXB, HEY2, HHAT, HIF3A, HIP1R, HK2, HLA-DQA1, HLA-E, HLF, HMGN4, HMOX1, HMOX2, HMX1, HNF4A, HNF4G, HNRNPF, HOMER2, HOMER3, HOOK1, HPCA, HPGD, HPS1, HRK, HS1BP3, HS2ST1, HS3ST3A1, HSCB, HSD11B2, HSD17B11, HSD17B14, HSPB8, HSPBAP1, HTATIP2, HTR7, HTRA2, HUS1B, HYDIN, ICA1L, ICAM1, ICOSLG, IER3, IFI16, IFI27L2, IFI35, IFIT3, IFITM10, IFRD1, IGDCC3, IGF2R, IGFBP3, IGFL4, IGFN1, IKZF1, IL10RA, IL16, IL17D, IL1R1, IL2RB, IL3RA, IL6R, ILDR2, IMMP2L, INKA2, INPP1, INPP4B, INPP5K, INSC, INSIG1, IP6K3, IRS2, IRX6, ISCA1, ISG15, ISG20, ISLR2, ISM2, ITGA6, ITGAX, ITGBL1, ITSN2, JAG2, JMJD6, JPH1, JSRP1, JUNB, KCNAB1, KCND3, KCNG2, KCNG3, KCNG4, KCNIP1, KCNJ3, KCNJ4, KCNK9, KCNN3, KCNQ4, KCNS3, KCNV1, KCTD9, KDM4C, KDM6B, KDR, KEL, KIAA1671, KIF19, KIF1A, KIF21A, KIF26B, KIF9, KIFC3, KISS1R, KLC3, KLF10, KLF11, KLF14, KLF15, KLF4, KLF6, KLHL1, KLHL21, KLHL23, KLHL24, KLHL32, KLRG2, KPNA3, KREMEN2, KRT10, KRT17, KRT34, KRT75, KRTAP19-1, KRTAP21-2, KY, L3MBTL4, LACC1, LACTB2, LAGE3, LAMA2, LAMB3, LAMC2, LAMP1, LAMTOR3, LAMTOR5, LAPTM4B, LARGE1, LASP1, LAT, LATS2, LBX2, LCE1A, LCORL, LCP1, LDAF1, LEKR1, LGALS3, LGALSL, LGI3, LHX8, LIMCH1, LIMS2, LINS1, LIPG, LIX1, LMBRD1, LMNTD1, LMX1B, LONP1, LPIN2, LRFN4, LRMDA, LRRC1, LRRC27, LRRC32, LRRC36, LRRC4, LRRC42, LRRC8D, LRRC9, LRRTM3, LRRTM4, LSM10, LSS, LUM, LUZP2, LUZP4, LXN, LY96, LYSET, LZTS2, M6PR, MACROD1, MACROD2, MAFB, MAFF, MAFG, MAFK, MAGEA11, MAGEA2B, MAGEB2, MAGEB6, MAL2, MALRD1, MAN1A1, MANEAL, MAOB, MAP3K2, MAP3K8, MAP7, MAPK10, MAPK3, MAPK6, MAPKAPK3, MARCHF9, MARVELD1, MAST2, MAT1A, MATN4, MAX, MBLAC1, MCCC1, MCF2, MCHR2, MCIDAS, MCOLN1, MCOLN3, ME3, MED30, MEMO1, MET, METTL21C, METTL5, MFF, MFGE8, MFSD1, MFSD11, MFSD8, MGAM, MGLL, MGST1, MGST3, MICA, MICB, MID1IP1, MIF, MLF1, MLX, MMADHC, MMP24, MNDA, MNT, MOB3B, MORN4, MOSPD1, MPHOSPH6, MRAP2, MRAS, MREG, MRGBP, MRM3, MRO, MROH2A, MRPL27, MRPL34, MRPL35, MRPL39, MRPL50, MRPS10, MRPS18A, MRPS18C, MRPS30, MSANTD3, MSH4, MT1X, MTFP1, MTFR1, MTFR2, MTHFR, MTHFS, MTMR8, MTRF1, MXI1, MYADML2, MYBPC1, MYCT1, MYDGF, MYO16, MYOF, MYOM3, MYRFL, N4BP3, NAALADL2, NAGK, NAGLU, NAGPA, NAMPT, NAPA, NAPEPLD, NATD1, NAV1, NAV3, NCALD, NCCRP1, NCF2, NCOA7, NCR3LG1, NCS1, NDRG1, NDUFAB1, NDUFAF4, NDUFAF5, NEBL, NEDD4L, NEU1, NEURL1, NEUROG2, NFKBIE, NGF, NIM1K, NIPAL4, NKX1-2, NLRC5, NMD3, NMRK2, NOAZFP, NOCT, NOD2, NOP10, NPC1, NPC2, NPHS1, NPIPB15, NPL, NPM1, NPPC, NPTN, NPY1R, NR1D1, NR1D2, NR1H4, NR3C2, NR4A1, NR4A3, NRAS, NREP, NRL, NRP2, NRROS, NSG2, NSMAF, NSMCE2, NT5DC4, NTMT1, NTRK2, NUDT14, NUP42, NUPR1, NUSAP1, NWD2, NXF2B, NXPH1, NXT1, NXT2, OLIG2, ONECUT1, ONECUT3, OPTN, ORC6, ORM2, OSBP2, OSBPL10, OSGEP, OSGIN1, OSGIN2, OSTF1, OSTM1, OTOP3, OXGR1, P3H2, PAFAH1B3, PALM2AKAP2, PAPPA2, PARD6B, PARP10, PBK, PCBP1, PCDH1, PCDHB13, PCDHGA1, PCDHGA12, PCDHGA6, PCED1B, PCGF1, PCLO, PCMT1, PCOLCE2, PCSK9, PCYT1A, PDE1A, PDE4DIP, PDGFRB, PDP2, PDXDC1, PEBP1, PECR, PELI3, PELO, PEPD, PER3, PERM1, PERP, PEX3, PFDN2, PFKFB2, PFKP, PGAP4, PGAP6, PGCKA1, PGM1, PGM5, PGRMC1, PHF11, PHOSPHO1, PHYHIPL, PID1, PIGH, PIK3AP1, PIK3CD, PIK3R6, PIM3, PINK1, PIP4K2C, PIP4P1, PIP4P2, PIP5K1B, PIP5KL1, PITX1, PIWIL2, PKHD1L1, PKIB, PKP2, PLA2G12A, PLA2G15, PLA2G4A, PLA2G4C, PLA2G7, PLAAT1, PLAAT3, PLAU, PLCD1, PLCG2, PLCL2, PLD1, PLD5, PLD6, PLEKHF2, PLEKHM1, PLEKHN1, PLIN2, PLP1, PLSCR1, PLXDC1, PMEL, PNLIPRP3, PNMA6A, PNP, PNPLA8, POF1B, POLR3G, POMC, POMP, POP4, POPDC2, POPDC3, POR, POU4F2, POU6F2, PPARGC1A, PPEF1, PPFIA3, PPFIBP2, PPIC, PPIH, PPIL3, PPM1A, PPM1H, PPP1R15A, PPP1R27, PPP1R3B, PPP2R3C, PPP3CC, PPY, PRCC, PRDM11, PRDM4, PRDM8, PRDM9, PRELP, PREX2, PRICKLE2, PRICKLE3, PRKD2, PRKG2, PRLR, PRMT3, PRODH, PROK1, PROK2, PROSER2, PRR15, PRR19, PRR5L, PRR7, PRRT4, PRSS35, PRUNE2, PRXL2A, PRXL2C, PSAP, PSCA, PSG4, PSG5, PSMC2, PSMG1, PTDSS1, PTGES, PTGS2, PTH2R, PTHLH, PTP4A1, PTP4A3, PTPRB, PTPRR, PTTG1IP, PTX4, PVALB, PWWP2B, PXDC1, PXDNL, QDPR, QPCT, RAB11FIP4, RAB18, RAB1A, RAB29, RAB2B, RAB32, RAB36, RAB3A, RAB3IL1, RAB40C, RAB7A, RAB9A, RAB9B, RABGAP1L, RAD51B, RAD9A, RADX, RAET1E, RAMAC, RANBP3L, RAPSN, RASAL1, RASD2, RASGEF1B, RASGRF2, RASGRP1, RASGRP3, RASL10A, RBM11, RBM47, RBPMS, RDH12, RDH8, RELT, RENBP, RERG, RETREG2, REXO2, RFC3, RFESD, RFK, RGCC, RGS16, RGS4, RGS6, RGS7, RGS9BP, RHAG, RHBDL2, RHEB, RHEBL1, RHOH, RHOQ, RILP, RIMKLB, RIMS2, RIOK3, RIPK2, RIPK4, RIPPLY2, RIT1, RITA1, RLN1, RLN2, RNASEK, RNF113A, RNF114, RNF115, RNF125, RNF14, RNF149, RNF152, RNF180, RNF19B, RNF223, RNF43, RNLS, ROPN1B, RORA, RORB, RPA4, RPL22L1, RPL26L1, RPP25, RPP30, RPRM, RPS6KA4, RRAGB, RRAGC, RRAGD, RRH, RSPH1, RTL9, RTN4R, RTN4RL1, RTN4RL2, RUFY4, RUNDC3B, RWDD4, RYR1, S100A13, S100A2, S100A3, S1PR2, S1PR4, SACK1G, SAMD12, SAMD9, SAMD9L, SAP30, SASH1, SAT1, SAT2, SAYSD1, SBK3, SCARB1, SCG3, SCGB1D2, SCIN, SCN1B, SCN3B, SCP2, SCPEP1, SCRT1, SCRT2, SDHB, SDHC, SDS, SEC11C, SEC14L5, SEC61G, SEL1L3, SEMA3D, SEMA3E, SEMA7A, SEPHS2, SEPTIN3, SEPTIN9, SERAC1, SERINC2, SERPINB8, SERPIND1, SERTAD1, SERTAD2, SERTM1, SETD9, SETDB2, SEZ6, SFR1, SFTPC, SFXN3, SFXN4, SGCA, SGTB, SH2B2, SH2D2A, SH2D3C, SH2D5, SH3GL2, SH3RF2, SH3TC2, SHC3, SHH, SHISA3, SHISA5, SHLD3, SHROOM2, SIAH2, SIDT1, SIRAL1, SIRPA, SIRT2, SIRT4, SIX3, SLAMF7, SLC12A7, SLC12A8, SLC15A1, SLC15A4, SLC16A1, SLC16A6, SLC16A7, SLC17A5, SLC17A7, SLC19A2, SLC19A3, SLC20A1, SLC22A1, SLC22A4, SLC23A2, SLC25A13, SLC25A16, SLC25A18, SLC25A19, SLC25A25, SLC25A26, SLC25A30, SLC25A32, SLC25A33, SLC25A40, SLC25A48, SLC25A51, SLC26A11, SLC27A6, SLC29A1, SLC2A3, SLC30A4, SLC30A8, SLC33A1, SLC35A3, SLC35B2, SLC35F3, SLC35F6, SLC36A1, SLC37A4, SLC38A1, SLC38A6, SLC38A7, SLC39A1, SLC3A2, SLC41A2, SLC43A1, SLC45A2, SLC46A3, SLC49A4, SLC4A4, SLC5A10, SLC5A5, SLC61A1, SLC66A1, SLC68A1, SLC6A14, SLC6A15, SLC7A11, SLC7A5, SLC7A7, SLC8A2, SLC9A2, SLC9A9, SLC9B1, SLC9B2, SLCO4A1, SLCO4C1, SLCO5A1, SLFN5, SLIT1, SLITRK5, SLK, SMAP1, SMCO3, SMCO4, SMIM1, SMIM10, SMIM12, SMIM24, SMIM29, SMIM30, SMOC1, SMPD1, SMPDL3A, SMPDL3B, SNAP91, SNAPC1, SNCA, SNCAIP, SNCB, SNN, SNRPF, SNRPG, SNTA1, SNTB1, SNTG2, SNX10, SNX16, SNX2, SNX3, SNX30, SNX8, SOAT1, SOD2, SOX6, SP100, SP110, SP140, SPACA3, SPAG1, SPART, SPATA12, SPG21, SPHK1, SPHKAP, SPINK1, SPNS1, SPNS2, SPOCK1, SPP1, SPPL3, SPRED2, SPRING1, SPRY4, SPRYD7, SPSB3, SPTBN1, SPTBN4, SQOR, SRCIN1, SRMS, SRPX, SRRD, SS18L1, SS18L2, SSPN, SSR3, SSTR1, ST3GAL1, ST3GAL4, ST7, ST8SIA1, ST8SIA4, STAB2, STARD10, STAT4, STC2, STEAP1, STK17B, STK26, STMN1, STOM, STX11, STX3, STX7, STX8, SUB1, SULT1C2, SULT2A1, SULT2B1, SUN3, SUPT7L, SURF2, SUSD2, SUV39H1, SVEP1, SYNDIG1L, SYNJ2, SYT14, SYT9, SYTL2, SYTL3, TAC1, TACC1, TAF4B, TAF7L, TAF9, TAFA2, TBCA, TBX2, TBX4, TCEAL1, TCEAL4, TCEAL7, TCEAL8, TCEAL9, TCERG1L, TCHH, TCIRG1, TDRD12, TEAD3, TEAD4, TEC, TENM2, TENM4, TENT5B, TERB1, TEX10, TEX15, TEX2, TFE3, TFPI2, TGFB2, TGFBI, TGIF1, THAP5, THAP7, THBS2, THEM6, THRA, THUMPD2, TIMM8A, TINAGL1, TIPRL, TJP2, TJP3, TLCD3A, TLL1, TM4SF19, TMC2, TMC6, TMC7, TMCC3, TMEFF1, TMEFF2, TMEM100, TMEM116, TMEM117, TMEM126A, TMEM126B, TMEM132E, TMEM144, TMEM150A, TMEM151A, TMEM170B, TMEM178A, TMEM219, TMEM232, TMEM255B, TMEM260, TMEM267, TMEM268, TMEM33, TMEM38B, TMEM54, TMEM70, TMEM86A, TMEM88, TMEM97, TMIE, TMPRSS2, TNFAIP2, TNFAIP3, TNFAIP8, TNFRSF12A, TNFRSF14, TNFSF9, TNS3, TOLLIP, TOM1, TOR1AIP1, TOR3A, TOX2, TP53INP2, TPK1, TPP1, TPRKB, TPRX2, TPTE, TRAF3IP2, TRAF4, TRAF5, TRAPPC2L, TRDN, TRHDE, TRIB3, TRIM21, TRIM47, TRIM54, TRIM63, TRIM7, TRIP4, TRIP6, TRMT10A, TRPA1, TRPM1, TRPM7, TRPV2, TRUB2, TSBP1, TSC22D4, TSNARE1, TSPAN12, TSPAN19, TTC1, TTC39A, TTC39C, TUBB2A, TULP1, TULP4, TVP23A, TWIST1, TXLNB, TXN, TXNDC5, TXNL1, TXNRD1, UAP1L1, UBE2B, UBE2N, UBE2QL1, UCK1, UFM1, UGP2, UGT2B7, UGT3A2, ULBP2, ULK4, UMODL1, UNC13D, UPK1A, UPP1, UQCC5, UROD, USF2, USP18, USP2, USP51, UTF1, VAC14, VAMP8, VAPA, VASN, VAT1, VAX1, VEGFB, VGF, VGLL2, VGLL3, VIPR2, VMA12, VNN2, VPS11, VPS18, VPS26A, VPS26C, VPS29, VPS35, VPS37A, VPS41, VPS50, VPS53, VSIG10L, VWA2, VWA5A, WASHC2A, WASHC2C, WBP2, WDR19, WDR72, WDR81, WDSUB1, WDTC1, WFIKKN1, WFIKKN2, WHR1, WIPF3, WIPI1, WNT11, WNT7A, WNT7B, WSB2, WTAP, XIRP1, XKRX, YPEL5, ZBTB20, ZC3H11D, ZCCHC10, ZCCHC8, ZDHHC11B, ZDHHC15, ZFAND2A, ZFAND5, ZFAND6, ZFP1, ZFP28, ZFP36L2, ZFP41, ZFYVE1, ZFYVE26, ZIC5, ZMAT3, ZMAT5, ZMYND15, ZNF114, ZNF124, ZNF165, ZNF208, ZNF222, ZNF257, ZNF263, ZNF296, ZNF320, ZNF382, ZNF438, ZNF470, ZNF479, ZNF486, ZNF525, ZNF528, ZNF529, ZNF565, ZNF57, ZNF695, ZNF706, ZNF799, ZNF823, ZNF852, ZNF880
